Paper: PMC12077880
Source: Rummagene, which extracts columns of genes from supplementary tables. Genes are given as human symbols even where the study used another organism, and not in the table's order.

Column: elife-93316-fig6-figsupp1-data1.xlsx-Sheet1-Unnamed_2; elife-93316-fig6-figsupp1-data1.xlsx-Sheet1-Unnamed_7
Genes (10): CD4, CDCA3, COPS7A, ENO2, GNB3, LRRC23, MLF2, PIANP, PTMS, TPI1
